Paper: PMC9091241
Gene lists read by software from the paper's tables and supplementary files (Rummagene). Names were converted to human gene symbols, whatever the organism studied; row order is not kept.

Column: 41598_2022_11720_MOESM2_ESM.docx-60-Unnamed_1
Caption: Supplementary Information 2
Genes (32): ADCY5, ARHGAP27, BANK1, DAB1, DPYD, DRD2, ERAP2, ERC2, FOXP2, FTO, GCK, GIPR, GNAO1, GRB2, HSD17B12, KCNJ12, KSR2, LAT2, MAD1L1, NOVA1, PDE4B, PPP1R3B, RBFOX1, SACK1B, SEMA6D, SGCZ, SHISA6, SLC6A3, SMYD3, ST8SIA4, TCF4, TCF7L2

Column: 41598_2022_11720_MOESM2_ESM.docx-70-PBX3
Caption: Supplementary Information 2
Genes (50): APOLD1, AQP1, ARHGEF25, BCL2, C12orf75, C1orf21, CDKAL1, CTNNB1, EPB41L2, FAM193A, FGF9, FOXC1, IGF1, INPP5A, KDF1, KDM4B, KLF14, KLF5, LCORL, LRCH1, LRP4, LTBP2, MARK3, MEF2A, MEIS1, MEX3C, MSRA, NCOA7, NFATC2, NSD3, PDE8A, PDGFC, PLXNB2, PPM1E, PPP2R2D, PTPRD, RGS6, RNASEH2B, SLC30A5, SYT1, SZT2, TERT, TGFBR2, THADA, TOP3A, TRIM48, WDR7, XPR1, YES1, ZMAT2

Column: 41598_2022_11720_MOESM2_ESM.docx-71-AC022431_2
Caption: Supplementary Information 2
Genes (51): ADORA1, ARHGAP29, ARIH2, ARL14EP, BCAR3, BCAS3, BMPR1B, C11orf24, CENPP, CITED2, CNTN3, CRB1, DENND2A, DENND2B, DGKH, ERBB4, FARP2, GABRA2, GDF2, GLIS3, HSPA12A, IER5L, IRF6, JAZF1, KAT2B, MERTK, MLF1, NIBAN2, NRG4, NT5C1B, PCCB, PHTF2, PLA2G12B, POM121C, PRKD1, RAD52, RARRES2, RBMS1, RTN4, SEMA4A, SOX5, SPIB, SREK1, TFCP2L1, TMEM108, TNKS, TRIP12, TSNARE1, WNT4, ZNF804A, ZSWIM2

Column: 41598_2022_11720_MOESM2_ESM.docx-72-TARS
Caption: Supplementary Information 2
Genes (50): ACVR1C, AKR1B10, ANO1, ARHGAP15, BANK1, BEND7, BTBD3, CAPRIN1, CCT6A, CITED2, CYP27A1, DNAJB4, EPN2, GYPC, HSPA4, IRX1, KIF2A, MAST4, MBNL2, MCM9, MMP14, NACA, NCOR2, NRXN1, NUDT3, PDP2, PIEZO2, PIK3R3, PKD2L1, POLN, PPM1A, PTK2, RBFOX1, RBM26, SKI, STARD6, STIM2, SWAP70, TASOR2, TGFB2, THSD7B, TMEM44, TOX, TRIM13, TRMT10C, UBE2D3, VEGFA, ZBTB20, ZEB2, ZFAND2A

Column: 41598_2022_11720_MOESM2_ESM.docx-73-ZAP70
Caption: Supplementary Information 2
Genes (48): ABCC9, ACTBL2, APOE, ATAD5, AUTS2, CCKBR, CD160, CDK17, COL15A1, COLEC11, CTAGE1, CTBP2, DLG1, FOXK1, GRM7, GTF2I, H1-7, HAS3, IGFBP7, IL6, KCNQ5, LRRC69, MECR, MORC3, OPRM1, OR51E1, OSBPL7, PCDH17, PDLIM5, PGR, PIAS1, PLEC, POLD3, PRSS50, RERG, SCN2A, SLC30A10, SLCO3A1, SLX4IP, SNX6, SORBS3, STEAP2, STK38L, TMEM107, UBE2E2, WDR90, ZNF462, ZSCAN2

Column: 41598_2022_11720_MOESM2_ESM.docx-74-BMP2
Caption: Supplementary Information 2
Genes (48): AKR1A1, ALDH8A1, CCDC197, CCDC30, CDKN1A, CELF2, CMSS1, CNOT1, CYBRD1, DIP2A, DYNLRB1, EDN1, ERAL1, FGD6, FZD2, G6PC2, GIPR, HAUS6, ITGA1, ITGA9, KIAA1755, KIF15, LIN54, MALRD1, MAP2K2, MSI2, MTNR1B, MXRA7, NEK6, OBI1, PAPPA, PHACTR4, QSOX1, RAMP2, SCN10A, SGIP1, SNX19, STAM2, TRANK1, TRHR, TSPAN14, UBE2I, UQCR10, WDR1, YAP1, YY1, ZNF385B, ZNF618

Column: 41598_2022_11720_MOESM2_ESM.docx-75-PSMG2
Caption: Supplementary Information 2
Genes (42): ADAMTSL3, AK5, ALG10B, ANKUB1, BNC2, BRD1, BUD13, C1QTNF7, CCNL1, CLEC16A, COBLL1, COG5, CUBN, DDAH1, DPEP1, FBXL17, FOXD1, GCKR, HSF2, LCA5L, LEP, LIG3, MED13L, MN1, MTHFR, MYO1E, NDUFAF6, NNT, NOL4, ODF2L, PER2, PHC2, PLCL1, PRR16, RASD1, RREB1, SAMD4A, SHOX2, SLC32A1, TOX3, VIP, ZCCHC2

Column: 41598_2022_11720_MOESM2_ESM.docx-76-CUBN
Caption: Supplementary Information 2
Genes (35): ADIPOQ, ANGPT2, ARV1, ATP2B1, CABCOCO1, CBS, CDH13, CMIP, COL4A4, CPS1, FUT2, GNL3, HFE, HMGA2, HNF1A, ICA1L, IL38, INTS13, MMACHC, MMUT, MNX1, MTR, NOX4, NR3C2, PCMTD1, PEPD, PLCE1, PRKCI, RS1, RSU1, SBNO1, SHROOM3, SLC17A3, SNX17, TRIB1

Column: 41598_2022_11720_MOESM2_ESM.docx-79-NRG3
Caption: Supplementary Information 2
Genes (46): ABCG2, AHR, ALDH1B1, APOC1, ARL8B, ARSB, BDNF, BTG1, CCDC6, CLEC1A, CYP1A1, CYP1A2, DACH1, DCDC1, DENND1B, DMXL1, DNMT3A, EDNRA, EFCAB5, FCRL6, FSHB, GCKR, IFT54, MEX3C, MLXIPL, PDCD5, PIK3CG, PINX1, PLCB1, PLCL1, POLR1F, POR, PPRC1, RPUSD4, SLC16A9, SLC35D2, SP140, SRBD1, TFAM, THADA, TNC, TNFSF13, UCHL3, WWOX, ZFPM2, ZHX2

Column: 41598_2022_11720_MOESM2_ESM.docx-80-TMEM174
Caption: Supplementary Information 2
Genes (34): ATG16L1, CCR6, CDKAL1, CPEB4, CREM, EMSY, FABP1, FADS1, ICOSLG, IKZF2, IL12B, IL1R1, IL23R, IL2RA, IRGM, JAK2, LACC1, MTMR3, NDFIP1, NKX2-3, NOD2, PRDM1, PTGER4, PTPN2, PTPN22, SLC22A23, SMAD3, TAB1, TMEM18, TNFSF11, UBE2D1, ZFP36L1, ZNF365, ZNF644

Column: 41598_2022_11720_MOESM2_ESM.docx-81-TRAIP
Caption: Supplementary Information 2
Genes (47): ABO, AGMAT, AK5, AKR1A1, BCAR3, BMAL1, CASZ1, CDC14A, CENPW, CERS2, CPLANE2, DMXL2, DUSP1, EIF5A2, FDFT1, FOXD2, FRK, FTO, GTF2I, HLA-DQA1, IL6, KLHDC7A, L3MBTL3, LIPA, MADD, MC4R, METAP2, MS4A4A, MSL2, NCOR1, NSMCE2, ONECUT1, ONECUT2, PIK3R3, PPM1J, PRRC2C, PRRX1, PSMG1, RGS6, STARD10, SYPL2, TOMM22, TRIM46, TRPS1, XPNPEP3, ZDHHC18, ZGPAT

Column: 41598_2022_11720_MOESM2_ESM.docx-82-DNM3
Caption: Supplementary Information 2
Genes (50): ACVR2B, ATXN7, CACNA1S, CACNA2D2, CALCRL, CBLB, CD34, CPS1, CXCR4, DAG1, DDX1, EDEM3, ERBB4, GCKR, HOXD8, KIAA1614, LRP2, NEB, NFE2L2, OBSCN, ORC4, PDE1A, PFKFB2, PLA2G4A, PLXNB1, PPM1B, PSD4, PTPN14, RAD54L2, RDH14, SAG, SDCCAG8, SFMBT1, SH3YL1, SLC15A2, SLC60A1, SLC8A1, SLC9A4, SPEG, SPTBN1, SYN2, TANC1, TFCP2L1, TGFBR2, TNP1, TRIP12, UNC80, VIL1, WNT7A, ZFP36L2

Column: 41598_2022_11720_MOESM2_ESM.docx-83-MSL2
Caption: Supplementary Information 2
Genes (51): ABLIM3, AFF4, AHR, AK6, ARG1, ARL15, CRIP3, DAB2, DCDC2, DCUN1D4, DMGDH, ETNPPL, EYA4, FGF10, FGF5, FOXO3, FST, GSTA2, HGFAC, HMGA1, HMGCLL1, KBTBD2, KNG1, L3MBTL3, MECOM, MRPS30, NEU1, PIK3R1, PKHD1, PPARGC1A, RAI14, RRAGD, RREB1, SCAF8, SENP2, SHROOM3, SIM1, SKIL, SLC22A2, SLC22A4, SLC34A1, SLC35G2, SUPT3H, TFDP2, TFEB, TPPP, UGT8, UNCX, WDR1, WDR41, ZBTB38

Column: 41598_2022_11720_MOESM2_ESM.docx-84-LINC01450
Caption: Supplementary Information 2
Genes (50): A1CF, ARID5B, ASTN2, BIN3, BLK, BRD3, CYP26A1, DCDC1, DEPTOR, DNAJC24, EEF1AKMT2, GRB10, HNF4G, INS-IGF2, IRF5, KCNMA1, KCNQ1, LARP4B, MFHAS1, MLLT3, MSRA, MYPN, NDOR1, NRG1, OR52H1, PARG, PDCD11, PIP5K1B, POR, PRAG1, PRKAG2, QSOX2, RAB2A, RAMP3, SBF2, SHH, SHLD2, SND1, SORBS1, STC1, SVIL, TMEM60, TRIB1, TSPAN14, UBAP2, UBE2H, VKORC1L1, WBP1L, WWP1, XKR6

Column: 41598_2022_11720_MOESM2_ESM.docx-85-SLC39A13
Caption: Supplementary Information 2
Genes (49): ABCC1, APH1B, ATF1, BCL2L14, BTBD1, CGNL1, CHD9, CUX2, CYP1A1, DACH1, DENND4A, DGKH, FERRY3, GAB2, GATM, IGF1R, INO80, L2HGDH, MIPOL1, NAA25, NRG4, OR4A15, OR4A5, OR4B1, PDILT, PHLDA1, R3HDM2, RERG, RIN3, RPL3L, SCAPER, SIN3A, SLC25A29, SLC6A13, SLC7A6, SMAD3, SORL1, SPATA7, STON2, STRA6, TPCN2, TRAP1, TRIM49B, TSPAN9, TUFM, WDR72, WDR73, WWP2, ZNF641

Column: 41598_2022_11720_MOESM2_ESM.docx-86-MARVELD3
Caption: Supplementary Information 2
Genes (49): A4GALT, ACSF3, APOL3, AQP4, ARAP1, BCAS3, C17orf67, CALR, CDK12, CEP89, CHMP1A, CLDN14, CRTC1, CYP24A1, EPB41L3, GNAS, GSS, ITCH, LPIN3, MACROD2, MADD, MAFF, MAMSTR, MAP2K4, MED24, MPRIP, MRTFA, MYO19, NFATC1, NRIP1, OSBPL2, PCK1, PCSK1, PITPNC1, PLCB1, PPDPF, PRKAR1A, RGS19, RRAS, SETBP1, SLC47A1, SMAD7, SMG6, TCF7L2, TEX14, ZFHX3, ZMAT5, ZNF260, ZNF585A

Column: 41598_2022_11720_MOESM2_ESM.docx-87-SLC30A8
Caption: Supplementary Information 2
Genes (47): ACTL9, ADCY5, ADRB1, APOLD1, ATAD2B, C20orf203, CDKAL1, CLDN7, CPA3, EBF1, EPAS1, ESR1, FCGR2B, FES, GNA12, GPR139, HHIP, HMGA1, HMGA2, IGF1, IGF1R, IGF2BP3, INS-IGF2, ITPR2, JAG1, KREMEN1, L3MBTL3, LARP6, LPAR1, MAFB, MLXIPL, MTNR1B, NRIP1, NT5C2, PEPD, PHF19, PLEKHA1, PTCH1, PTH1R, RB1, SGSM2, SLC45A4, SREBF2, STRBP, TBX20, TRIB1, ZBTB7B

Column: 41598_2022_11720_MOESM2_ESM.docx-88-5q11_2
Caption: Supplementary Information 2
Genes (46): ADCY3, BDNF, CADM1, CADM2, CLIP1, EHBP1, ELAVL4, ETV5, FAIM2, FIGN, FPGT-TNNI3K, FTO, FUBP1, GNAT2, GNPDA2, GPR139, GPR61, GPRC5B, HHIP, HIF1AN, HIP1, IFNGR1, KCNK3, LCORL, LINGO2, LMX1B, MAP2K5, MC4R, NEGR1, NT5C2, OLFM4, PRKD1, PRKN, PTBP2, RABEP1, RASA2, RPTOR, SCARB2, SEC16B, SLC39A8, STXBP6, TFAP2B, TMEM18, TNNI3K, UBE2E3, ZBTB10

Column: 41598_2022_11720_MOESM2_ESM.docx-89-CREB1
Caption: Supplementary Information 2
Genes (49): AGBL4, ASB4, ATP2A1, BCDIN3D, CALCR, CBLN1, CCDC171, DMXL2, EPB41L4B, ERBB4, ETS2, FHIT, FOXO3, GALNT10, GBE1, GRB14, GRID1, GRP, HNF4G, HSD17B12, ILRUN, INO80E, KAT8, KCTD15, LRP1B, MC4R, MTCH2, NAV1, NEGR1, NLRC3, NRXN3, PGPEP1, POC5, QPCTL, RALYL, RARB, RMC1, SBK1, SEC16B, SMG6, TAL1, TCF7L2, TFAP2B, TLR4, TOMM40, TRIM66, USP37, ZC3H4, ZFP64

Column: 41598_2022_11720_MOESM2_ESM.docx-90-TNFAIP8
Caption: Supplementary Information 2
Genes (47): ABCA1, ADAMTS9, BCL2, BCO2, BMP2, BTNL2, CALCRL, CCDC92, CEBPA, CMIP, CPEB4, DCST2, DPY30, EYA2, FAM13A, FGFR4, GDF5, GORAB, HMGA1, HOXA11, HOXC13, IGF2BP3, IL18, JUND, KCNJ2, KLF13, LEKR1, LY86, LYPLAL1, MAP3K1, MEIS1, MSC, NKX2-6, NMU, PBRM1, PEMT, PLXND1, PPARG, RFX7, RSPO3, SFXN2, SMAD6, SNX10, SRD5A2, STRBP, VEGFA, ZBTB38

Column: 41598_2022_11720_MOESM2_ESM.docx-108-NA
Caption: Supplementary Information 2
Genes (15): ABCB11, ANK1, CDC123, CDKAL1, FADS2, GCK, HBS1L, IGF2BP2, KCNQ1, MTNR1B, MYO9B, PIEZO1, SLC2A2, SLC30A8, TCF7L2

Column: 41598_2022_11720_MOESM2_ESM.docx-109-DUSP9
Caption: Supplementary Information 2
Genes (28): ADAMTS14, ARL15, BLTP3A, BMAL1, BNC2, COBLL1, CUBN, FAM13A, FUT2, GCKR, HIVEP1, ITGB6, LGR4, MLLT10, MMUT, PATJ, PEPD, PGPEP1, PLEKHO1, PURG, PWP1, RPTOR, SSH2, TCN1, TET2, TRIM66, TSPAN9, ZBED8L

Column: 41598_2022_11720_MOESM2_ESM.docx-110-COL8A1
Caption: Supplementary Information 2
Genes (24): ACYP2, CSMD1, DPYD, E2F3, FTO, GALNT16, HR, JHY, KLHL21, LINGO1, LRMDA, OSBP2, RALGPS1, RBM20, RIN3, SDCCAG8, SEMA3F, SEMA6D, SH3RF3, SLC17A3, SLC25A37, SLC39A8, SMAD3, TNRC6A

Column: 41598_2022_11720_MOESM2_ESM.docx-111-PKHD1_RP3-335N17
Caption: Supplementary Information 2
Genes (25): ADAMTSL3, ADCY5, AGBL4, AKAP6, ASB4, BNC2, BRSK2, CAMTA1, CRTAC1, JAKMIP3, KCNK3, KNTC1, LAMA2, LINGO2, MAP2K5, MLN, NRXN3, PHF2, POC5, PRKD1, SCYL1, SKAP1, TEX29, ZHX3, ZMIZ2

Column: 41598_2022_11720_MOESM2_ESM.docx-112-BTD
Caption: Supplementary Information 2
Genes (33): ABCB9, ACAN, ADGRB2, ANAPC4, CLIP1, FAM13A, FBXL17, GGNBP2, GRID1, HSD17B12, LIN28B, MAP6D1, MAST4, NFU1, PEPD, PPL, PUS7, RANBP17, SBF2, SNRPC, SSBP2, STX1B, TBC1D12, TCF7L2, TMEM219, TRAF3, TRIP12, TTLL7, UQCC4, VCAN, WSCD2, ZC3H4, ZZEF1

Column: 41598_2022_11720_MOESM2_ESM.docx-114-NA
Caption: Supplementary Information 2
Genes (26): ADAMTS17, AK5, AOC1, AXIN1, CALB2, CELF1, CIRSR, CPNE4, DIS3L, ERBB4, FREM1, GRB10, HIVEP2, MCMDC2, MYH15, NRXN1, ORAI1, PDE4B, PPARG, RSPO3, RTN4, SLCO3A1, SMG5, STK24, UBASH3B, ZBTB7A

Column: 41598_2022_11720_MOESM2_ESM.docx-115-RP11-154H23_4
Caption: Supplementary Information 2
Genes (34): ADCY9, ARAP1, CADPS, CDC27, CDKAL1, CDKN2B, CRTC1, DNLZ, EDEM3, ELP1, FKBP5, FOXA2, GIPR, GRB10, IGF2BP2, ITSN2, KCNJ12, KL, KLF13, LCORL, MAML3, MFAP3, MRPL1, P2RX2, PCSK1, PDX1, PPARG, PPP1R3B, PSPC1, RFLNA, TOP1, WARS1, YLPM1, ZBTB7C

Column: 41598_2022_11720_MOESM2_ESM.docx-116-AMT
Caption: Supplementary Information 2
Genes (32): ADCY5, ADRA2A, ARAP1, COBLL1, CRY2, DGKB, FADS1, FAF1, FCER1A, G6PC2, GCKR, GLIS3, GLS2, HNF1B, IL13, MADD, MTNR1B, PPARG, PROX1, RBP4, RNF6, RREB1, SIGLEC5, SLC2A2, SUGP1, TCF7L2, THADA, TTR, UBE2E2, VPS26A, ZBED3, ZMIZ1

Column: 41598_2022_11720_MOESM2_ESM.docx-117-NA
Caption: Supplementary Information 2
Genes (14): ARL15, BRAF, CDKAL1, CMIP, FTO, GCKR, HNF4A, IGF2BP2, JADE2, JAZF1, SLC22A3, SLC30A8, TCF7L2, WFS1
